Source: Rummagene, which extracts columns of genes from supplementary tables. Genes are given as human symbols even where the study used another organism, and not in the table's order.

Genes (24): ABCB5, ABCC1, ABCG2, AXIN2, CCND1, CTNNB1, GAPDH, HES1, KRT13, KRT18, KRT19, KRT3, KRT4, KRT5, KRT7, LEF1, MAML1, NANOG, NOTCH1, NUMB, POU5F1, SOX2, TCF7, WNT1
Column: onc2016221a.nxml--Gene
Caption: (Promega) according to the manufacturer's instructions. Sequences of the primers used are given in **Table 2**  List of primers used for quantification of specific gene expressionKRT3KRT4KRT5KRT7KRT13KRT18KRT19NUMBWNT1CTNNB1AXIN2TCF7LEF1NOTCH1MAML1RBPjKHES1H-RASCCND1GAPDHABCG2ABCC1ABCB5OCT4SOX2NANOGc-MYC

Paper: PMC5270332
